Paper: PMC12811117
Source: Rummagene, which extracts columns of genes from supplementary tables. Genes are given as human symbols even where the study used another organism, and not in the table's order.

Column: 44161_2025_757_MOESM1_ESM.pdf-2-RAD21
Genes (5): UBL4A SNCA USF2 TCF12 SUMO1

Column: 44161_2025_757_MOESM1_ESM.pdf-3-Unnamed_1
Genes (5): GATA2 APP EP300 AR EGR1

Column: 44161_2025_757_MOESM1_ESM.pdf-4-Unnamed_1
Genes (6): APP GATA2 ETS1 CTCF MYC EGR1

Column: 44161_2025_757_MOESM1_ESM.pdf-9-Unnamed_0; 44161_2025_757_MOESM6_ESM.xlsx-Supplementary_Table_7-HF; 44161_2025_757_MOESM6_ESM.xlsx-Supplementary_Table_8-Original_Cohort; 44161_2025_757_MOESM6_ESM.xlsx-Supplementary_Table_8-Removed_air_pollution; 44161_2025_757_MOESM6_ESM.xlsx-Supplementary_Table_19-Original_Cohort; and 3 more
Genes (10): AR RAD21 CTCF EP300 GATA2 EGR1 APP ETS1 MYC UBC

Column: 44161_2025_757_MOESM1_ESM.pdf-9-HF; 44161_2025_757_MOESM6_ESM.xlsx-Supplementary_Table_7-Unnamed_2
Genes (10): HNRNPM ZBTB16 DNM1L CDK9 NEDD8 SNRNP70 PRKCZ PRPF31 ZNF417 MTA1

Column: 44161_2025_757_MOESM1_ESM.pdf-9-Unnamed_3; 44161_2025_757_MOESM6_ESM.xlsx-Supplementary_Table_7-AF
Genes (10): GATA1 COPS5 HSPA8 CASP8 HNF4A EP300 H2AX SRC DAPK1 PDHA1

Column: 44161_2025_757_MOESM1_ESM.pdf-9-AF; 44161_2025_757_MOESM6_ESM.xlsx-Supplementary_Table_7-Unnamed_6
Genes (10): SNW1 NFKBIA CLTC EED APC CBL HNRNPA1 PDE4DIP HNRNPK ILF3

Column: 44161_2025_757_MOESM1_ESM.pdf-9-Unnamed_6; 44161_2025_757_MOESM6_ESM.xlsx-Supplementary_Table_7-MI
Genes (10): PCNA GATA1 SUMO1 USF2 UBL4A TCF12 SNCA H2AX RAD21 HTT

Column: 44161_2025_757_MOESM1_ESM.pdf-9-MI; 44161_2025_757_MOESM6_ESM.xlsx-Supplementary_Table_7-Unnamed_10
Genes (10): SREBF1 SGTB ZBTB7A SP2 EFNA5 BATF KRTAP10-3 MAFF APPBP2 FOXA2

Column: 44161_2025_757_MOESM7_ESM.xlsx-Fig_5_source_data_table-gene
Genes (60): ADRA1A GRIN1 GRIK1 CACNA1E GABRB1 KCNJ2 SCN1A GABRG3 NR1I3 GRIN2C SCN1B CACNB1 ADRA1D GRIK3 SCN10A GABRA3 CACNA1C GABRQ GABRD GRIN3B GRIN2D CACNA1D ESR1 GABRE GABRG2 SCN8A GABRB2 GRIN3A GABRA2 GPER1 SCN5A SCN2A SCN11A SCN4B GABRA4 GRIK4 CA2 GABRB3 GABRA5 SCN7A KCNJ12 GABRA1 ADRA1B SCN2B SCN3B DHFR NR1I2 AR GABRG1 TYMS GRIK2 PPARA CACNB3 ADRB1 CACNB2 SIGMAR1 GRIN2A BECN1 GRIK5 PANX1
